Paper: PMC8954546
Gene lists read by software from the paper's tables and supplementary files (Rummagene). Names were converted to human gene symbols, whatever the organism studied; row order is not kept.

Column: ijms-23-03323.nxml--Gene_Name; ijms-23-03323.nxml--Gene_ID
Caption: logFC ≥2 (if up-regulated) and ≤2 (if down-regulated) and the genes are listed in **Table 2**  List of up-regulated genes with a logFC ≥ 2ENSG00000161055ENSG00000125999ENSG00000117983ENSG00000215182ENSG00000186081ENSG00000205420ENSG00000162896ENSG00000137745ENSG00000128422ENSG00000134762ENSG00000086548ENSG00000171345ENSG00000105835ENSG00000106366
Genes (14): BPIFB1, CEACAM6, DSC3, KRT17, KRT19, KRT5, KRT6A, MMP13, MUC5AC, MUC5B, NAMPT, PIGR, SCGB3A1, SERPINE1
